Paper: PMC4624065
Gene lists read by software from the paper's tables and supplementary files (Rummagene). Names were converted to human gene symbols, whatever the organism studied; row order is not kept.

Column: bt-23-493.nxml--Target
Caption: in clinical trials, and most of them are for cancer treatments, as listed in **Table 2**  FDA-approved and selected ADCs in the clinicCD30HER2CD22CD79bCD19CD74CD56CD138GPNMBPSMACD66eTROP-2SC-16EGFRCAIXETBRTFNaPi2bSTEAP1FRαCD33LIV-1Nectin-4SLITRK6CA6CD70ENPP3GCCMesotherinCD37HER35T4CD98
Genes (25): CA6 CA9 CD19 CD22 CD33 CD37 CD70 CD74 CEACAM5 EDNRB EGFR ENPP3 ERBB2 ERBB3 FOLH1 GPNMB GUCY2C NCAM1 SDC1 SLC34A2 SLC39A6 SLITRK6 STEAP1 TF TNFRSF8
